Paper: PMC5552680 (part 2 of 2)
Gene lists read by software from the paper's tables and supplementary files (Rummagene). Names were converted to human gene symbols, whatever the organism studied; row order is not kept.

Column: 41598_2017_8329_MOESM2_ESM.xlsx-NFATdown-ENSEMBL_GENE_ID
Caption: characteristic direction (with false discovery rates lower than 0.05) are reported in Supplementary File **SF2**  Supplementary file 2
Genes (165): ABHD5, ACKR4, ADAM12, ADAMTS2, ADAMTSL1, AMPH, ANGPT1, ANTXR1, ARID1B, ASPH, ASPN, BDNF, BMP2, BMP2K, BMP6, BTG1, C1orf21, C9orf72, CAB39L, CACNB2, CALD1, CCL2, CDH6, CFAP70, CHL1, CHODL, CILP, CNN1, COL12A1, CPE, CREM, CTSK, CXCL10, CYFIP2, DAAM2, DCN, DDX17, DDX3Y, DIO2, DKK2, DPF3, EBF2, EDNRA, EMP1, ENPP2, EPC1, ETS2, FANK1, FAP, FGF7, FLI1, FMOD, FN1, FOXF2, FST, FSTL1, FXYD6, FZD7, GDNF, GNAS, GREM1, GRIA3, GRK5, H3-3A, HAS2, HOMER1, HOXA5, HS3ST3B1, HSD11B1, HSPB7, ID2, IGF1, IGFBP5, IL11, IL6, INHBA, ITGA8, JAG1, KCND3, KCNJ2, KCNJ8, KLHL13, KLHL41, KYNU, LDB2, LIMK2, LMO2, LMOD1, LOX, LRRN3, MAB21L1, MAFF, MAN1C1, MAP2K3, MCOLN3, MGP, MID2, MMP14, MMP3, MRGPRF, NAP1L5, NAV3, NFATC2, NFATC4, NFIA, NINJ2, NOG, NR4A1, NR4A2, NR4A3, NREP, OPCML, ORMDL3, PCDH10, PCSK5, PDE4B, PDGFRA, PDK4, PLAG1, PRG4, PRRX1, PRSS12, RARA, RASEF, RCN3, RGS1, RGS2, RORA, RRBP1, RREB1, S100A8, SCG2, SCN2B, SCUBE3, SERPINB7, SGCD, SH3BGRL2, SLA, SLC16A6, SLC7A8, SMARCA2, SMURF2, SNAP25, SNCAIP, SNX25, SOCS2, SPRY1, SPTBN1, STARD13, STC2, STEAP2, STMN2, SULF1, SYTL4, TBX3, TCF4, TNFRSF11B, TRERF1, TRIB2, TUB, UBE2H, VEGFC, WNT5A, ZNF502, ZNF521

Column: 41598_2017_8329_MOESM2_ESM.xlsx-AP1downConsensus-ENSEMBL_GENE_ID
Caption: characteristic direction (with false discovery rates lower than 0.05) are reported in Supplementary File **SF2**  Supplementary file 2
Genes (166): ACOX2, ADAM12, ADAMTS1, ADAMTS2, ADGRA2, AKAP12, ANTXR1, ARHGAP24, ARHGEF9, ARSB, ATP10A, BACE1, BDNF, BTG1, C11orf96, C1S, C1orf54, CALD1, CDH13, CEMIP, CHI3L1, CHSY3, CLEC11A, COL12A1, COL15A1, COL1A1, COL1A2, COL3A1, COL5A1, COL5A2, COL6A3, COX7A1, CPED1, CREB3L1, CTDSPL, CXCL12, DDAH1, DEPTOR, DKK3, DSP, EBF1, EDIL3, EFEMP2, EGR1, EGR3, EVA1C, FAM20A, FANK1, FAP, FBN1, FCGRT, FGF1, FGF5, FGF7, FGF9, FKBP7, FMNL3, FN1, FZD7, GPR155, GPX7, GRAMD2B, HBEGF, HEPH, HIC1, HMCN1, HSD11B1, HSPB6, HSPB7, HTRA1, IGFBP4, IGFBP5, IGFBP6, IL6, IRAG1, ITGA11, ITGBL1, JAM3, KCNK2, KLF4, KLF9, LAMA2, LDB2, LHFPL6, LMCD1, LMO7, LMOD1, LPAR1, LRRC32, LRRN4CL, MAFF, MAP1A, MAP3K7CL, MDFIC, MFAP2, MFAP4, MIB2, MLPH, MMP14, MMP19, MRGPRF, NEGR1, NFKBIZ, NID2, NINL, NOTCH3, NYNRIN, OLFML1, OSR2, P4HA3, PAMR1, PAPPA, PAPSS2, PCDH18, PCSK5, PDGFRA, PDLIM4, PEAR1, PHETA2, PIK3IP1, PLA2R1, PLAT, PLEKHA4, PLPP5, PLXDC2, PLXND1, PPP1R3C, PRR16, PRR5L, PRRX1, PTGDS, PTN, RAB2A, RAB3B, RASD1, RCN3, RECK, RGS4, RHOJ, RRBP1, SCUBE2, SCUBE3, SEPTIN11, SERPINE2, SERPINF1, SH3RF1, SNX25, SPARC, SPATS2L, SRPX2, SSPN, STC2, SUGCT, SULF1, SYNPO2, THBS2, TIMP3, TMEM200A, TMEM47, TMTC1, TNFRSF11B, TRAM2, TRIB2, TRPV2, UNC5B, VEGFC

Column: 41598_2017_8329_MOESM2_ESM.xlsx-Up_FDR-Gene
Caption: characteristic direction (with false discovery rates lower than 0.05) are reported in Supplementary File **SF2**  Supplementary file 2
Genes (970): ABCC3, ABCD3, ABLIM1, ACAD10, ACOT7, ADAM10, ADAM15, ADAM9, ADGRG6, ADM5, AFF3, AGAP1, AGAP3, AGFG1, AGPAT3, AGR2, AGRN, AGTRAP, AHNAK2, AIP, AK2, AKIRIN2, AKR1C1, AKR1C2, AKR1C3, AKT1S1, ALKBH7, AMMECR1, ANK2, ANKFY1, ANLN, ANP32E, APH1A, APLP2, ARF6, ARFGEF1, ARFGEF2, ARFIP1, ARG2, ARHGAP29, ARHGAP5, ARHGDIA, ARHGEF2, ARID1A, ARIH2, ASAH1, ASAP3, ASCC1, ASCL1, ASNS, ASPH, ASPM, ASS1, ASXL2, ATF2, ATL2, ATP11A, ATP13A3, ATP2B4, ATP6V1C1, AURKB, BACE2, BARD1, BAX, BCAT2, BCL2L1, BCL2L13, BHLHE41, BIRC5, BLVRA, BPNT1, BRCA1, BRIP1, BSG, BTF3L4, BTG2, BUB1, BUB1B, C1QBP, C4orf46, C5orf22, CAB39, CALU, CAMKK2, CANX, CAPRIN1, CAPS, CARNMT1, CARS1, CASP8, CBFA2T2, CBFB, CBS, CBX4, CBX5, CCDC122, CCDC125, CCDC22, CCDC88A, CCNA2, CCNB1, CCNB2, CCNE2, CCNF, CCNL2, CCT2, CD276, CD320, CD44, CD46, CD55, CD58, CD99L2, CDC20, CDC42EP4, CDC42SE2, CDC50A, CDC5L, CDC6, CDC7, CDCA2, CDCA3, CDCA8, CDH1, CDK1, CDK13, CDK2, CDK5RAP2, CDKAL1, CDKN2B, CDKN3, CDS2, CDV3, CEACAM5, CELF1, CELSR1, CENPA, CENPF, CEP20, CEP295, CEP55, CEP97, CFL2, CHCHD3, CHEK1, CHP1, CHRDL1, CHRM3, CHRNA4, CIRBP, CIZ1, CKAP5, CLDN1, CLEC2D, CLIC4, CLK4, CMBL, CNNM2, CNOT1, CNOT3, CNOT6L, CNR1, COL11A1, COL4A6, COPA, CPD, CPN1, CPNE3, CPVL, CREB1, CRIP2, CRKL, CRTAP, CRYZL1, CTDSPL2, CTH, CTLA4, CTNNA1, CTTN, CYB5R3, CYB5R5, CYC1, CYRIB, CYTH3, DAPK1, DAZAP2, DBF4B, DBT, DCAF15, DDIT4, DDIT4L, DDR2, DDX11, DDX17, DDX3X, DDX42, DEPDC1, DEPDC1B, DESI2, DHCR7, DHPS, DHX36, DHX9, DIS3L2, DLAT, DLEC1, DLG1, DLGAP5, DOCK5, DOCK6, DPP9, DSG2, DST, DSTYK, DTL, DTNA, DTNBP1, DUS3L, DUSP19, DUSP3, DVL2, DYNC2H1, E2F7, ECI1, ECT2, EEF1A2, EFNA5, EHMT1, EHMT2, EIF2S3, EIF3B, EIF4B, EIF4EBP1, EIF4G1, EIF5A, ELAVL1, ELL, ELMO2, EML2, EML4, ENKD1, ENO1, ENSA, EPAS1, EPCAM, EPHA3, EPHA4, EPHX1, EPRS1, ERAP2, ERBB2, ERLIN1, ESPL1, ESYT2, ETNK1, ETS1, ETV1, ETV4, EXO1, EXOC4, EXOC5, EXOC6, EXOSC2, EYA4, EZH2, EZR, F11R, F12, FADS2, FADS3, FAF1, FAH, FAHD2A, FAHD2B, FAM161A, FAM168B, FARSB, FAXC, FBXO28, FBXO38, FBXW11, FEN1, FERMT2, FGF12, FGF13, FIP1L1, FLAD1, FLII, FLNA, FLNB, FLOT2, FLYWCH1, FNBP1L, FOXK2, FOXM1, FOXRED2, FRMD4A, FSD1L, FUS, FYCO1, FYTTD1, FZD6, G2E3, G3BP1, G3BP2, G6PD, GADD45GIP1, GANAB, GART, GAS2L3, GATD3, GDI2, GEMIN8, GEN1, GFM2, GFRA1, GGA2, GGH, GINS1, GLE1, GLS, GM2A, GNA13, GNG12, GNG4, GNL3L, GNS, GOLGA8A, GOLGA8B, GOPC, GPM6B, GPR39, GPSM2, GPX1, GRB10, GRB7, GRIN2A, GRK2, GRPEL2, GSK3B, GSN, GSR, GSTM4, GSTT2, GSTT2B, GTF2F1, GTF2H2, GTF2I, GTPBP2, GTSE1, GUF1, HACD2, HACD3, HADHA, HEY1, HIBADH, HINT3, HIPK1, HJURP, HKDC1, HMGB2, HMGB3, HMMR, HNRNPC, HNRNPH1, HNRNPU, HOXA10, HOXA7, HOXD4, HOXD8, HP1BP3, HPCAL1, HPS3, HPSE, HS6ST2, HSF1, HSP90AA1, HSP90AB1, HSPA4, HSPD1, IAH1, ICE2, ID4, IFI27, IFI44L, IFIH1, IFIT2, IFT56, IFT70A, IGF2BP2, IGSF3, IL13RA1, IL1A, IL6ST, ILF3, INF2, INHBE, IQGAP1, IQGAP3, IRAK1, ISYNA1, ITGA10, ITGB1BP1, ITGB3, ITGB4, ITGB8, ITPR3, JUND, KBTBD2, KCNT2, KCTD5, KDM1B, KDM5A, KDM6A, KICS2, KIF11, KIF14, KIF15, KIF18B, KIF20A, KIF22, KIF23, KIF2C, KIF4A, KLF5, KLF6, KLHL24, KNL1, KRT80, LAMA5, LAMB1, LAMP1, LAPTM4B, LARP4B, LBR, LDLR, LEPR, LGALS1, LGALS3BP, LIMD1, LIN7C, LMLN, LMNB1, LONP1, LPP, LRATD2, LRCH3, LRPPRC, LRRFIP1, LRSAM1, LSM11, LSM2, LSM4, LSS, LTAP1, LURAP1L, LY6E, MACROD1, MAD2L1, MAGEA12, MAGEA3, MAGEA6, MAGEC1, MAP2K2, MAP3K1, MAP3K2, MAP3K7, MAPK1, MAPK14, MAPKAPK3, MARS2, MAT2A, MAU2, MAVS, MAZ, MBIP, MBNL1, MBNL2, MBTPS2, MCAM, MCCC2, MCL1, MCM10, MCM2, MCM3AP, MCM4, MCM5, MCM7, MDM2, MDM4, MEF2C, MELTF, MET, MEX3C, MFAP3, MFN1, MFN2, MGAT4B, MKI67, MKLN1, MKRN2, MND1, MNS1, MOCS3, MOV10, MPHOSPH9, MRPL30, MRPL43, MRPL44, MRPS12, MRPS18B, MRPS2, MSH6, MTA1, MTMR1, MTREX, MTUS1, MVK, MYBL1, MYBL2, MYSM1, NADK, NAMPT, NAP1L4, NBEAL2, NBR1, NCAM1, NCAPG, NCAPG2, NCAPH, NCBP2, NCKIPSD, NCOA2, NCOR1, NDC1, NDC80, NDFIP2, NECAB3, NEK2, NELFCD, NEMP1, NETO2, NF1, NFATC3, NFE2, NFE2L2, NFYB, NGEF, NHSL1, NIBAN1, NIPA1, NIPSNAP1, NMD3, NME1, NNT, NOLC1, NONO, NOTCH2, NPIPB4, NPY, NQO1, NR2F6, NRN1, NRP2, NSD2, NSMAF, NT5C, NUDT21, NUF2, NUMA1, NUP210, NUP98, NUPR1, NUSAP1, OBSCN, OIP5, OSBPL10, OSBPL6, OSMR, P4HB, PACRGL, PAICS, PALMD, PALS1, PARP1, PATZ1, PAX8, PBK, PCBD1, PCDHGA11, PCDHGA8, PCDHGC3, PCDHGC5, PCIF1, PCLAF, PDCD5, PDE7A, PDGFC, PDLIM3, PDLIM5, PDP2, PDPR, PDXDC1, PDZK1, PEG10, PFN1, PGRMC1, PHB1, PHGDH, PIK3C2A, PITX1, PITX2, PKM, PKMYT1, PKN2, PLAC8, PLAU, PLD1, PLEC, PLEKHB1, PLEKHH1, PLK1, PLK2, PLPBP, PLXNB1, PNISR, PNRC2, POGZ, POLD1, POLDIP3, POLE, POLH, POLQ, POLR1C, POLRMT, POMGNT1, POMZP3, PON1, PPARA, PPFIBP1, PPIE, PPIF, PPP1R9A, PPP2R2C, PPP2R5D, PPP4R3A, PQBP1, PRAME, PRDX5, PREPL, PRKAB1, PRKAR1A, PRKAR2A, PRKDC, PRP4K, PRPF6, PRPSAP1, PRR14, PRRC2C, PRSS33, PSAT1, PSCA, PSEN1, PSIP1, PSMC3, PSPC1, PTBP1, PTGES, PTGR1, PTPN11, PTPN12, PTPN5, PTPRA, PTPRG, PTPRJ, PTPRS, PVR, PXN, RAB5A, RAB6A, RAB8B, RABEP1, RABGAP1L, RABIF, RAD21, RAD23A, RAD54L, RALGAPA2, RALGPS2, RANBP2, RANGAP1, RASAL2, RASGEF1A, RBFOX2, RBM14, RBM22, RBM33, RBM48, RBM5, RBP7, RC3H1, RC3H2, RCC1, RDX, REEP3, REPIN1, RERE, RFC5, RFXANK, RGS20, RHBDD2, RHBDF1, RHOA, RHOB, RHOBTB3, RHPN2, RIBC2, RIGI, RIMKLB, RIPK4, RNF144B, RNF157, RPAP3, RPS21, RRBP1, RRM1, RRM2, RXRB, S100A10, SACK1D, SAE1, SAFB, SAMD4B, SAMHD1, SCARB1, SCARB2, SCD, SCEL, SCYL2, SEC61A1, SEC63, SENP1, SEPTIN2, SETD3, SETD5, SFXN4, SH3GLB2, SHCBP1, SHMT1, SHMT2, SIAH1, SIK3, SIKE1, SKA1, SKAP2, SKIC3, SKP2, SLAIN2, SLC16A1, SLC19A1, SLC22A23, SLC25A23, SLC25A37, SLC25A39, SLC26A6, SLC27A2, SLC2A11, SLC2A4RG, SLC38A10, SLC39A14, SLC39A6, SLC3A2, SLC48A1, SLC52A2, SLC7A11, SLC7A5, SLFN13, SLITRK6, SLMAP, SMAD1, SMAD3, SMARCC1, SMARCC2, SMC3, SMC4, SMG7, SMKR1, SMURF1, SNAP23, SNAPC1, SNTB1, SNX19, SNX27, SNX7, SORCS3, SORT1, SOS2, SP1, SP110, SPAG5, SPAST, SPATA6, SPATC1L, SPC25, SPDYE2, SPG7, SPIRE1, SPP1, SPRR3, SPTBN1, SPTLC1, SQLE, SRGAP2B, SRPRA, SRRT, SRSF1, SRSF3, SRSF4, SSR1, SSRP1, STAT1, STAT2, STAT5B, STEAP3, STON2, STX16, STX3, STYX, SUPT16H, SUSD2, SWAP70, SYNGR2, SYT12, TAC1, TACC3, TAF6L, TAF9B, TAOK1, TAPBP, TBCD, TBL1XR1, TCAIM, TCEA2, TCF3, TECR, TENT2, TENT5B, TFAP2A, TFE3, TFRC, TGFA, THNSL1, THRAP3, TIA1, TIMELESS, TIMM44, TJP1, TK1, TKT, TLE1, TMCC1, TMED2, TMEM106C, TMEM121, TMEM234, TMEM255A, TMEM259, TMEM38B, TMEM53, TMEM9, TMEM97, TMOD3, TMPO, TMTC1, TMTC4, TMX1, TNC, TNFRSF10B, TNNT1, TNRC6C, TOP2A, TP53, TP63, TPD52, TPR, TPX2, TRA2A, TRAK1, TRAM1, TRIB3, TRIM16, TRIM2, TRIM47, TRIO, TROAP, TRRAP, TSN, TSPAN12, TSPAN2, TTK, TUBGCP2, TUSC3, TUT7, TWF1, TXLNG, TXNIP, TYMS, TYRO3, TYSND1, UBA6, UBE2C, UBE2H, UBE2T, UBE3C, UBE4B, UBR4, UBTF, UBXN4, UBXN6, UCKL1, UEVLD, UGCG, UNC93B1, UPF3A, UQCRC1, USP10, USP19, USP21, USP34, USP42, VAMP3, VARS1, VDAC1, VEGFA, VMP1, VPS26C, VPS35, WAPL, WARS2, WASL, WBP11, WDR1, WDR48, WDR59, WDR6, WDR76, WDTC1, WSB1, WWP2, XPO1, XPO5, XPO7, XRCC5, XRN2, YKT6, YWHAE, YWHAZ, ZBTB18, ZBTB38, ZDHHC5, ZFP36L2, ZMYND11, ZNF160, ZNF24, ZNF277, ZNF317, ZNF644, ZNF655, ZNF692, ZSWIM7

Column: 41598_2017_8329_MOESM2_ESM.xlsx-Down_FDR-Genes
Caption: characteristic direction (with false discovery rates lower than 0.05) are reported in Supplementary File **SF2**  Supplementary file 2
Genes (975): A2M, AADAC, AASDH, ABAT, ABCA8, ABCC9, ABHD5, ABI3BP, ACKR3, ACKR4, ACOX2, ACP2, ACSL5, ACTA2, ACTRT3, ACVRL1, ADAM12, ADAMTS1, ADAMTS12, ADAMTS2, ADAMTS6, ADAMTSL1, ADAMTSL4, ADGRF5, ADIRF, ADRA2A, AGMAT, AGTR1, AJAP1, AK5, AK8, AKAP12, AKAP19, ALCAM, ALDH1A2, ALDH1A3, ALG13, ALG14, ALKAL2, ALOX5, AMPD3, AMPH, ANGPT1, ANGPTL4, ANK3, ANKH, ANKRD12, ANKRD22, ANKRD36, ANKRD44, ANO1, ANOS1, ANTXR1, ANTXR2, ANXA3, AOX1, APCDD1, APH1B, API5, AR, ARHGAP24, ARHGAP5, ARHGDIB, ARHGEF9, ARID1B, ARL10, ARL14, ARMCX4, ARNT2, ARSB, ARSK, ARX, ASPN, ATOH8, ATP10A, ATP6V0E1, ATP8A1, ATP8B1, ATRX, AVIL, B3GALT2, BACE1, BAG4, BARX1, BDNF, BEND6, BEX1, BHMT2, BLTP3B, BMP2, BMP6, BOC, BOD1L1, BOLA2, BOLA2B, BRAF, BRINP3, BRWD3, BST1, BTG1, BTRC, C11orf96, C17orf67, C1S, C1orf21, C1orf54, C20orf202, C9orf72, CAB39L, CACNA1A, CACNA2D1, CACNB2, CACNB4, CADPS, CALD1, CALHM5, CALHM6, CAMK2N1, CARD6, CAVIN2, CAVIN3, CBLB, CCDC32, CCDC80, CCDC81, CCL11, CCL2, CCL20, CCL26, CCN4, CCND2, CCND3, CD1D, CD274, CD36, CD44, CD52, CD53, CD93, CDC42, CDC42BPA, CDCP1, CDH11, CDH13, CDH6, CDK14, CDKN1C, CELF2, CEMIP, CENPV, CEP126, CERS6, CFAP251, CFAP263, CFAP299, CFAP70, CFB, CFH, CHGB, CHI3L1, CHL1, CHODL, CHURC1, CILP, CLEC11A, CLEC2B, CLIC6, CLU, CMIP, CNN1, COL10A1, COL11A1, COL12A1, COL13A1, COL15A1, COL1A1, COL1A2, COL3A1, COL5A1, COL5A2, COL6A3, COMP, COPZ2, COX7A1, COXFA4L3, CPA3, CPB1, CPE, CPED1, CPXM2, CRACDL, CRACR2A, CREB3L1, CREM, CRLF1, CSGALNACT1, CSRNP3, CTBP1, CTDSPL, CTSK, CTSO, CUX1, CXCL10, CXCL12, CXCL2, CXCL3, CXCL8, CXCR4, CYBB, CYFIP2, CYP1B1, CYP2E1, CYP3A5, CYTL1, DAAM2, DAPP1, DCAF16, DCHS1, DCN, DDAH1, DDX17, DDX3Y, DDX43, DEPTOR, DEUP1, DHRS2, DHX29, DIO2, DIRAS3, DKK1, DKK2, DKK3, DLK1, DMXL2, DNAH1, DNER, DOCK11, DOK5, DPF3, DPT, DRP2, DSEL, DSP, DUOX2, DUSP16, DUSP2, EBF1, EBF3, EDIL3, EDNRA, EDNRB, EED, EEF1D, EFEMP1, EFEMP2, EFS, EGR1, EGR3, EGR4, EHD3, EIF1AY, EIF5A2, ELFN2, EMC7, EMCN, EML5, EMP1, EMSY, ENDOD1, ENPEP, ENPP2, ENPP4, ENTPD4, EPB41L2, EPB41L3, EPC1, EPG5, EPHA5, EPM2A, ERO1B, ESM1, ETNK1, ETS2, EVA1C, EVI2A, EVI2B, EXOSC3, F2R, F2RL2, FAM107B, FAM131A, FAM162B, FAM24B, FAM3B, FAM43A, FANK1, FAP, FAS, FBN1, FBN2, FCGRT, FCMR, FERRY3, FGA, FGF1, FGF5, FGF7, FGF9, FGFR1, FGL2, FIBIN, FILIP1L, FKBP10, FKBP1A, FKBP7, FLI1, FLT1, FMNL3, FMO1, FMO3, FMO4, FMOD, FN1, FNIP2, FOXE1, FOXF1, FOXF2, FOXN3, FOXO1, FST, FSTL1, FSTL3, FUT4, FXYD6, FZD7, G0S2, GAB1, GADD45G, GALC, GALNT15, GALNT5, GAREM1, GC, GCG, GDNF, GEM, GGACT, GHR, GIMAP6, GIPC2, GLB1L, GLI2, GLIPR1, GLRX, GLT8D2, GMFG, GNAS, GNB4, GPAT2, GPATCH2L, GPCPD1, GPR155, GPR183, GPR65, GPR68, GPX7, GRAMD2B, GREM1, GRIA3, GRK5, GSTM3, GYG2, GYPE, H3-3A, H3-3B, HAS2, HAUS2, HBEGF, HCLS1, HECW2, HENMT1, HEPH, HHIP, HIC1, HIVEP3, HLA-DPA1, HMBOX1, HMCN1, HOMER1, HOOK3, HOPX, HOXA5, HOXB5, HS3ST3A1, HS3ST3B1, HSD11B1, HSD17B2, HSD17B6, HSPA5, HSPB3, HSPB6, HSPB7, HTRA1, IAPP, ID2, IER3IP1, IGF1, IGFBP4, IGFBP5, IGFBP6, IKZF2, IL11, IL17RA, IL1A, IL1B, IL24, IL32, IL6, INAFM2, INHBA, INMT, INPP4A, INTS7, IQGAP2, IRAG1, IRAK3, IRS1, IRX4, ISL1, ITGA11, ITGA8, ITGAM, ITGBL1, JAG1, JAM3, JCAD, JHY, KBTBD8, KCNAB1, KCNC4, KCND2, KCND3, KCNE3, KCNJ2, KCNJ8, KCNK2, KCTD12, KCTD20, KDM5D, KIAA1755, KIF13A, KIT, KLF4, KLF9, KLHL13, KLHL3, KLHL41, KRABD1, KREMEN1, KRT23, KRT33A, KRTAP1-1, KRTAP1-5, KSR1, KYNU, LACC1, LAMA2, LAMA4, LAMC2, LAMTOR3, LAPTM5, LCORL, LCP2, LDB2, LHFPL6, LIFR, LIMK2, LIN7A, LMCD1, LMF1, LMO2, LMOD1, LOX, LOXL3, LPAR1, LPAR3, LPAR6, LPCAT2, LPXN, LRATD1, LRRC15, LRRC17, LRRC32, LRRC8C, LRRFIP1, LRRN3, LRRN4CL, LTN1, LUM, LXN, LYRM9, MAB21L1, MACC1, MAF, MAFB, MAFF, MAGI2, MAGT1, MAMLD1, MAN1C1, MAN2A1, MAP1A, MAP2K3, MAP3K13, MAP3K7CL, MAPK13, MAPRE2, MARCHF3, MASP1, MBP, MCL1, MCOLN3, MDFIC, MED13L, MED31, MEDAG, MEGF6, MEST, MFAP2, MFAP4, MGARP, MGP, MIB2, MICAL2, MICOS10, MID2, MLPH, MLXIP, MMP1, MMP12, MMP14, MMP16, MMP19, MMP3, MN1, MOB3B, MOCS2, MR1, MRAS, MRGPRF, MRPL57, MRPS15, MTPN, MTR, MUC20, MXRA5, MYCT1, MYH10, MYLK, MYO10, MYOCD, MYOZ2, MYT1, MZT1, NALCN, NAP1L2, NAP1L3, NAP1L5, NAV3, NEFM, NEGR1, NES, NEXN, NFASC, NFATC2, NFATC4, NFIA, NFIC, NFKBIZ, NGF, NID1, NID2, NINJ2, NINL, NIPAL2, NKAIN4, NKX2-3, NLRP2, NMNAT1, NMRK1, NOG, NOTCH3, NOX4, NPAS3, NPR3, NPTX1, NR4A1, NR4A2, NR4A3, NREP, NRIP3, NRK, NRROS, NRXN3, NSG1, NYNRIN, OCLN, OGN, OLFM4, OLFML1, OLR1, ONECUT2, OPA3, OPCML, ORMDL3, OSBPL8, OSR1, OSR2, OTUD1, OXTR, P3H3, P4HA3, PABPC4L, PAK1, PAMR1, PAPPA, PAPSS2, PARD3B, PBLD, PBX3, PCDH10, PCDH18, PCDH9, PCDHB2, PCDHB5, PCSK1, PCSK5, PDE1A, PDE3A, PDE4B, PDE4DIP, PDE5A, PDE7A, PDE7B, PDE8B, PDGFD, PDGFRA, PDGFRL, PDK4, PDLIM4, PDPK1, PEAR1, PECAM1, PEG3, PELI1, PENK, PERP, PGK1, PGM2L1, PHACTR2, PHETA2, PHF3, PIK3IP1, PIPOX, PIWIL4, PLA2G4A, PLA2R1, PLAG1, PLAGL1, PLAT, PLEKHA4, PLN, PLPP4, PLPP5, PLXDC1, PLXDC2, POMP, POSTN, PPARGC1B, PPM1K, PPP1R14A, PPP1R3C, PPP1R3E, PREX2, PRG4, PRKAR2B, PRR16, PRR5L, PRRX1, PRSS12, PRSS3, PRSS35, PRXL2A, PSD3, PSG1, PSG2, PSG3, PSG5, PSG6, PSG9, PSMD9, PSTPIP2, PTGDS, PTGIS, PTGS1, PTGS2, PTN, PTPRC, PTPRN, PUS7L, QKI, QPCT, RAB2A, RAB33A, RAB3B, RAD23B, RAMP1, RAPH1, RARA, RASD1, RASEF, RASGEF1B, RASGRP1, RASSF8, RBM25, RBM33, RBM41, RBP4, RCBTB2, RECK, REG1A, REN, RER1, RERG, RFLNB, RFTN1, RGCC, RGMB, RGS1, RGS2, RGS4, RGS5, RHEB, RHOJ, RIPOR2, RIPOR3, RNF125, RNF180, RORA, RPLP2, RPS27L, RPS4Y1, RPUSD3, RRBP1, RREB1, RUNX1T1, S100A8, S1PR3, SACK1B, SALL2, SAMD9L, SATB1, SCFD2, SCG2, SCG5, SCIN, SCN2A, SCN2B, SCN4A, SCUBE2, SCUBE3, SDAD1, SDCCAG8, SELENOP, SEPTIN11, SEPTIN6, SERPINB2, SERPINB7, SERPINB9, SERPINE2, SERPINF1, SERPING1, SETDB2, SF1, SFRP1, SFRP2, SGCD, SGIP1, SH3BGRL2, SH3GL2, SH3RF1, SHISA3, SKI, SLA, SLC15A2, SLC16A6, SLC22A4, SLC2A13, SLC2A3, SLC31A2, SLC40A1, SLC46A3, SLC7A8, SLC9B2, SLFN11, SMARCA2, SMCHD1, SMURF2, SNAP25, SNCAIP, SNED1, SNRPE, SNX25, SOBP, SOCS2, SOCS5, SOX4, SPARC, SPATS2L, SPG7, SPIDR, SPINK1, SPON1, SPRY1, SPTBN1, SRGN, SRPX2, SSPN, SSTR1, SSU72, STAMBPL1, STARD13, STAT4, STC2, STEAP2, STK17B, STK4, STMN2, STMN3, STXBP5, SUGCT, SULF1, SUN1, SVEP1, SYNC, SYNDIG1, SYNE1, SYNJ2BP, SYNPO2, SYNPO2L, SYTL2, SYTL4, TACSTD2, TAF5L, TAGLN, TBC1D1, TBC1D32, TBX3, TCEAL7, TCF21, TCF4, TCIM, TDO2, TDRD12, TEK, TENT5A, TF, TFPI, TFPI2, TGM2, TGOLN2, THAP2, THBS1, THBS2, THOC7, THY1, TIMP3, TMED5, TMEFF2, TMEM107, TMEM125, TMEM165, TMEM176A, TMEM176B, TMEM178A, TMEM200A, TMEM204, TMEM35A, TMEM47, TMEM52B, TMOD2, TMT1A, TMTC1, TMTC3, TMX3, TNFAIP3, TNFRSF10D, TNFRSF11B, TNFRSF21, TNFSF13B, TNFSF15, TNFSF4, TNS1, TRAF3IP3, TRAM2, TRERF1, TRIB2, TRIM52, TRPC4, TRPV2, TSC22D1, TSHZ1, TSHZ2, TSHZ3, TSLP, TSPAN5, TTR, TUB, TWIST2, TYRP1, UBE2H, UBE2QL1, UNC5B, USP35, USP53, USP7, USP9Y, UTP25, UTY, VAMP1, VAMP4, VANGL2, VAV3, VCAM1, VDR, VEGFC, VEPH1, VGLL3, WDR41, WNK1, WNK4, WNT5A, WRNIP1, XAF1, XIRP1, XPNPEP3, XYLT1, YBX3, YY1, ZBED11, ZBTB47, ZC4H2, ZCCHC2, ZFPM2, ZFY, ZKSCAN7, ZMYM2, ZMYM5, ZMYND12, ZNF175, ZNF24, ZNF404, ZNF415, ZNF44, ZNF502, ZNF506, ZNF521, ZNF573, ZNF585B, ZNF654, ZNF681, ZNF804A, ZNF827, ZNF846, ZNF880

Column: 41598_2017_8329_MOESM2_ESM.xlsx-ConsensusUp-ENSG00000004455
Caption: characteristic direction (with false discovery rates lower than 0.05) are reported in Supplementary File **SF2**  Supplementary file 2
Genes (133): ADM5, ASAP3, BARD1, C1QBP, C4orf46, CARS1, CCDC125, CCNA2, CCNF, CDC5L, CDC7, CDCA8, CDH1, CDK2, CEACAM5, CNOT3, CNR1, COL4A6, CRKL, CYB5R5, CYRIB, DBF4B, DCAF15, DEPDC1B, DLAT, DSG2, DUS3L, EEF1A2, EHMT2, EPCAM, ESPL1, EXOSC2, F11R, F12, FAHD2B, FARSB, FEN1, FGF12, FGF13, FOXRED2, GATD3, GINS1, GLE1, GNG4, GNL3L, GRB7, GTF2H2, HMGB2, HMGB3, HMMR, HS6ST2, HSP90AB1, ICE2, IL1A, KICS2, KIF11, KIF14, KIF18B, KIF22, KIF4A, LY6E, MAD2L1, MAP3K1, MARS2, MCCC2, MCM10, MCM2, MCM5, MCM7, MND1, MOCS3, MRPS18B, NAP1L4, NBEAL2, NCAPG2, NDC1, NOLC1, NUDT21, NUP210, PAICS, PARP1, PATZ1, PCLAF, PDE7A, PDZK1, PKMYT1, PLAC8, PLEKHB1, PLEKHH1, POLD1, POLE, POLR1C, POLRMT, POMZP3, PPIF, PPP1R9A, PSIP1, RALGAPA2, RANBP2, RASGEF1A, RBFOX2, RBM48, RCC1, RFC5, RHPN2, RIBC2, RPS21, RXRB, SACK1D, SHMT1, SKA1, SKP2, SLC16A1, SLC19A1, SLC27A2, SLC2A11, SPC25, SUPT16H, SYNGR2, TAF9B, TAPBP, TFAP2A, THNSL1, TIMELESS, TMPO, TMX1, TNNT1, TPD52, TPX2, TXLNG, TYMS, UBE2T, WDR76

Column: 41598_2017_8329_MOESM3_ESM.xlsx-SP1up-Wnt_components_up-regulated_by_SP1
Caption: together with other genes involved in the TGF-β pathway (see Supplementary Files SF2 and **SF3**)  Supplementary file 3
Genes (20): BCL2L1, CDK2, COL4A6, DVL2, FBXW11, FGF12, GSK3B, LAMA5, MAP3K7, MCM7, PLK1, PPP2R5D, PSEN1, RHOA, SMAD3, STAT5B, TP53, TPR, YWHAE, YWHAZ

Column: 41598_2017_8329_MOESM3_ESM.xlsx-Lef1up-Regulation_of_actin_cytoskeleton_by_Lef1
Caption: together with other genes involved in the TGF-β pathway (see Supplementary Files SF2 and **SF3**)  Supplementary file 3
Genes (19): BCL2L1, CCNE2, CFL2, CRKL, DAPK1, ETS1, GNA13, GSK3B, GSN, IQGAP3, ITGB8, MCM7, MET, PDGFC, PFN1, STAT5B, TP53, YWHAE, YWHAZ

Column: 41598_2017_8329_MOESM3_ESM.xlsx-FOXO4up-Cancer_pathways_up-regulated_by_FOXO4
Caption: together with other genes involved in the TGF-β pathway (see Supplementary Files SF2 and **SF3**)  Supplementary file 3
Genes (16): CDK2, COL4A6, ETS1, FGF12, FGF13, ID4, MCM7, PITX2, PLD1, RAD21, SMAD1, SMAD3, SP1, STAT5B, TP53, TPR

Column: 41598_2017_8329_MOESM3_ESM.xlsx-ConsensusDown-ECM-receptor_interaction
Caption: together with other genes involved in the TGF-β pathway (see Supplementary Files SF2 and **SF3**)  Supplementary file 3
Genes (132): A2M, ACP2, ACVRL1, ADAM12, ADAMTS1, ADAMTS2, ADGRA2, ANOS1, ANTXR1, ANTXR2, ARSB, BACE1, BDNF, BST1, C11orf24, C1S, C1orf54, CCDC80, CCL2, CCN4, CDH11, CDH13, CEMIP, CFH, CHI3L1, CLEC11A, COL11A1, COL12A1, COL15A1, COL1A1, COL1A2, COL3A1, COL5A1, COL5A2, COL6A3, CPED1, CTSK, CXCL12, DCN, DKK1, DKK3, EDIL3, EFEMP2, EMC7, EVA1C, FAM20A, FAS, FBN1, FCGRT, FGF1, FGF5, FGF7, FGF9, FIBIN, FKBP10, FKBP7, FMOD, FN1, FST, FSTL1, FSTL3, FZD7, GLIPR1, GPX7, HBEGF, HEPH, HMCN1, HTRA1, IGFBP4, IGFBP5, IGFBP6, IL6, INHBA, ITGA11, ITGBL1, JAM3, LAMA2, LHFPL6, LOX, LRRC32, LRRN4CL, LUM, MFAP2, MFAP4, MGP, MMP14, MMP19, NEGR1, NID1, NID2, NOTCH3, OLFML1, P4HA3, PAMR1, PAPPA, PCDH18, PCSK5, PDGFRA, PEAR1, PIK3IP1, PLA2R1, PLAT, PLXDC1, PLXDC2, PLXND1, POSTN, PRSS12, PTGDS, PTN, QPCT, RAMP1, RCN3, RECK, SCUBE2, SCUBE3, SERPINE2, SERPINF1, SERPING1, SPARC, SRPX2, STC2, SULF1, SVEP1, TFPI, THBS1, THBS2, THY1, TIMP3, TNFRSF10D, TNFRSF11B, UNC5B, VEGFC

Column: 41598_2017_8329_MOESM3_ESM.xlsx-ConsensusUp-DNA_replication
Caption: together with other genes involved in the TGF-β pathway (see Supplementary Files SF2 and **SF3**)  Supplementary file 3
Genes (28): AK2, CCNA2, CDC7, CDH1, CDK2, COL4A6, CRKL, ESPL1, FEN1, FGF12, FGF13, GTF2H2, HSP90AB1, MAD2L1, MCM2, MCM5, MCM7, PAICS, PARP1, PDE7A, PKMYT1, POLD1, POLE, POLR1C, RFC5, RXRB, SKP2, TYMS

Column: 41598_2017_8329_MOESM3_ESM.xlsx-Lef1down-Regulation_of_actin_cytoskeleton_by_Lef1
Caption: together with other genes involved in the TGF-β pathway (see Supplementary Files SF2 and **SF3**)  Supplementary file 3
Genes (23): AR, BDNF, BRAF, CACNA2D1, CACNB2, CDC42, CYFIP2, F2R, FGF9, FZD7, GLI2, IL6, ITGAM, KIT, LAMA4, LIMK2, MAP3K13, MYH10, NFATC4, PAK1, PDGFRA, PLA2G4A, RARA

Column: 41598_2017_8329_MOESM3_ESM.xlsx-FOXO4down-Unnamed_0
Caption: together with other genes involved in the TGF-β pathway (see Supplementary Files SF2 and **SF3**)  Supplementary file 3
Genes (20): CBLB, DCN, FGF7, FGF9, FLT1, FN1, FST, FZD7, HHIP, ID2, IGF1, INHBA, LAMA4, LAMC2, MYLK, PDGFD, PDGFRA, RARA, SMURF2, WNT5A
